Paper: PMC10048176
Gene lists read by software from the paper's tables and supplementary files (Rummagene). Names were converted to human gene symbols, whatever the organism studied; row order is not kept.

Column: genes-14-00608.nxml--Gene_Variant_Classification
Genes (5): GRB10, NGLY1, NOTCH2, POMT1, SDHD
